Paper: PMC3919561
Gene lists read by software from the paper's tables and supplementary files (Rummagene). Names were converted to human gene symbols, whatever the organism studied; row order is not kept.

Column: supp_gkt1137_nar-02229-n-2013-File011.xlsx-SupplTab1-Unnamed_2
Caption: Supplementary Data
Genes (88): POP1 HEATR1 RRP8 NOB1 NHP2 POP4 UTP18 UTP25 AATF FAF1 DDX52 PDCD11 RRP9 UTP15 NOC4L TBL3 EXOSC10 SLX9 WDR36 NGDN TENT4A PWP1 DIS3 UTP23 RRS1 NAF1 EMG1 UTP3 HAS1 SNU13 DCLRE1A EXOSC5 KRR1 SCARF2 DNTTIP2 DKC1 GFM1 FHL1 BMS1 SURF6 PWP2 FCF1 EXOSC3 WDR46 EXOSC8 EXOSC4 UTP4 NOP58 EXOSC6 RAI1 ESF1 SHQ1 NOL6 REXO4 RRP15 EXOSC9 MPHOSPH10 IMP4 POP7 RPLP1 TSR1 KRI1 RCL1 REXO2 RRP12 BUD23 NOP56 LRP1 RSL1D1 POP5 UTP11 LTV1 RRP36 IMP3 NOP10 NOP9 ZCCHC7 EXOSC7 SOFU1 UTP20 EXOSC1 DHX15 WDR43 DDX47 UTP6 GAR1 NOP14 MBD5

Column: supp_gkt1137_nar-02229-n-2013-File011.xlsx-SupplTab4-Supplementary_Table_4_Median_RBF_co-ortholog_counts_in_the_36_supertaxa; supp_gkt1137_nar-02229-n-2013-File011.xlsx-SupplTab5-Supplementaty_Table_5_Phylogenetic_profile_of_255_yeast_ribosome_biogenesis_factors; supp_gkt1137_nar-02229-n-2013-File012.xlsx-SupplTab8_Actinobacteria-Supplementary_Table_8A_Yeast-like_RBF_candidates_in_the_Actinobacteria; supp_gkt1137_nar-02229-n-2013-File012.xlsx-SupplTab8_Alphaproteobacteria-Supplementary_Table_8B_Yeast-like_RBF_candidates_in_the_Alphaproteobacteria; supp_gkt1137_nar-02229-n-2013-File012.xlsx-SupplTab8_Alveolata-Supplementary_Table_8C_Yeast-like_RBF_candidates_in_the_Alveolata; and 34 more
Caption: Supplementary Data
Genes (146): URB1 WDR46 NHP2 SCARF2 UBA2 MDN1 EXOSC6 NOP53 ESF1 EXOSC1 UTP11 NCOA4 EXOSC5 UTP25 PDCD11 NOB1 UTP6 RSL1D1 TSR2 NAP1L3 POP5 PES1 NGDN EXOSC7 GFM1 DKC1 HAS1 GRWD1 IMP4 PWP2 TSR1 RPF2 RRP9 UTP3 SNU13 BUD23 GAR1 NAF1 RCL1 SLX9 LSG1 MPHOSPH10 RAI1 WDR43 ABCC3 DNAJC21 DHX15 NOP58 SUMO1 SBDS POP4 KRR1 NOP2 NOP10 RRP15 RRP8 FAF1 RRP12 KCNH2 CIAO1 RIOK2 SWT1 IMP3 GTPBP4 RBM28 RPF1 NUBP1 SOFU1 LTV1 NOL6 PPAN RRP1 PEX5 NSMCE3 NSA2 SURF6 EXOSC8 NOP9 NOP16 PAK1IP1 MRTO4 DDX47 SIK1 RIOK1 WDR12 FPR3 RASL10B DHX16 CIAO3 UTP4 NOP14 PNO1 UTP15 TBL3 PUM3 NXT1 POP7 DCLRE1A ABCE1 RRS1 NET1 UTP20 AATF ARRB1 DVL1 EMG1 FHL1 MBD5 MAK16 ECM1 NIP7 RSL24D1 UTP23 URB2 TMA16 RPLP1 NXF1 NMD3 SHQ1 LRP1 BMS1 REXO4 PWP1 AFG2A TLR1 UBE2I EBNA1BP2 RPH3AL UTP18 REXO2 DNTTIP2 EXOSC3 WDR36 EXOSC10 POP1 NEDD4L KRI1 DIS3 DDX52 FCF1 ZCCHC7 DUSP12 EXOSC9 EXOSC4 HEATR1 DDX19B

Column: supp_gkt1137_nar-02229-n-2013-File011.xlsx-SupplTab7-Unnamed_1; supp_gkt1137_nar-02229-n-2013-File010.pdf-2-Yeast
Caption: Supplementary Data
Genes (15): PDCD11 EXOSC10 NOP2 DDX19B ABCE1 BUD23 DIS3 FPR3 RCL1 ARRB1 MDN1 REXO2 NAT10 EXOSC4 DDX52

Column: supp_gkt1137_nar-02229-n-2013-File011.xlsx-SupplTab9-Unnamed_1
Caption: Supplementary Data
Genes (153): BUD23 PSMA6 RPL21 ABCE1 SEC13 RPS5 RPS2 MRTO4 RIOK2 NOP58 NUP160 DDX24 EIF2S2 EIF6 EIF4A3 RPL35A UTP18 NUP155 BMS1 LTV1 RPS6 RPL3 RPL11 PSMA4 RRP9 EMG1 HEATR1 RPS3 FCF1 DDX10 RRN3 PWP2 RPS11 RPL31 JAZF1 RPS8 RPL23 RPL14 SDAD1 WDR46 WDR75 DCAF13 RPL30 RPLP0 MPHOSPH10 RPS13 NOP56 RPL35 RPL27A FAU RPS15 RPL24 RBM19 RPL26 NUP98 NUP58 GLE1 RPS21 NOP9 MDN1 UTP11 EIF3B NUP93 RPL9 RPL8 NOL6 RPS14 RPS29 RPL38 RPLP1 RPL28 RPS10 NUP50 RCL1 XPO1 RRP12 POLR2A NOP14 KRR1 RPS12 IMP3 DDX56 NMD3 NUTF2 RPL12 RPS3A RPL17 UTP15 DHX37 RPS28 NUP214 RPS20 NUP88 RAE1 NUP62 NUP54 RPS16 AATF RBM23 RCC1 FBL RPL37A RPL19 RPS24 DHX15 WDR36 RPS27A RPL7 RPS26 HUWE1 ESF1 GRWD1 TBL3 NOC4L NUP107 IMP4 PDCD11 RPL36 RPL36A WDR43 UTP3 RPS4X PABPC1 RPL5 RPL3L NGDN RPS17 RPL10 RANBP2 RPL7A RPL39 EIF3I UTP4 UTP6 RPL18A RPF2 RPLP2 DDX18 RPS9 AAMP NUP205 RPL27 RPS7 RPL4 RPL18 GAR1 PNO1 XPO5 RPL6 GNL2 RACK1 NUP153 RRS1

Column: supp_gkt1137_nar-02229-n-2013-File011.xlsx-SupplTab9-Unnamed_2
Caption: Supplementary Data
Genes (151): RPL28 RPLP2 NMD3 AAMP RRP9 DHX15 NUP54 XPO1 WDR46 RPL26 NOC4L RCL1 RPS29 RPL10 WDR36 RPS3 NUTF2 RACK1 RPL31 RPL14 PNO1 UTP18 PSMA6 UTP15 RPF2 NUP58 EMG1 RPS16 RPL38 NUP160 RPS4X RPS5 NGDN RBM23 RPS21 RPL12 NUP93 NUP107 RPS8 RPL9 NOP14 RPL35A FAU UTP4 RPS9 NUP155 RPS11 RPL18 RPL27A EIF2S2 RPS26 RRS1 RPL7A KRR1 RPL8 DDX24 MRTO4 RPL37A IMP3 RPL21 RPS24 BUD23 GNL2 BMS1 DHX37 PABPC1 RPS3A EIF4A3 RPL35 UTP11 RANBP2 RPS10 RPL18A RPL4 PSMA4 HUWE1 PDCD11 RBM19 ESF1 JAZF1 UTP3 RPS27A EIF3B RPS7 RPL5 RPL3L RPS20 NUP50 LTV1 RPL19 NOP58 RPL24 DDX18 SDAD1 NUP98 MDN1 DCAF13 RRP12 RPL11 UTP6 RPS2 POLR2A RPL39 WDR75 NUP205 NUP88 RPS12 RRN3 RPLP0 HEATR1 PWP2 RAE1 RPL30 FBL RCC1 RPL36 RPS6 RPL6 DDX56 NUP62 RPLP1 WDR43 GLE1 NUP153 RPS28 TBL3 XPO5 GRWD1 NOP9 NOP56 SEC13 RPL23 GAR1 RPL17-C18orf32 RIOK2 IMP4 RPS15 NOL6 RPL3 RPL36A RPS13 EIF3I RPS14 NUP214 ABCE1 RPL27 DDX10 MPHOSPH10 RPL7 FCF1 EIF6

Column: supp_gkt1137_nar-02229-n-2013-File012.xlsx-SupplTab8_Metazoa-Unnamed_50
Caption: Supplementary Data
Genes (185): ESF1 EMG1 HEATR1 SWT1 DUSP12 UTP23 TFIP11 DDX51 EXOSC1 DKC1 NOC2L TENT4B FTSJ3 WDR36 PPAN EXOSC3 NOP58 WDR3 RPF2 BRIX1 DDX54 RRP9 UTP6 KPNA5 NOL6 DDX56 URB1 EXOSC5 TEX10 RRP12 SDAD1 HDLBP CIAO1 LSG1 TSR1 WDR43 MTREX NOP53 UTP3 POP5 SNU13 RACK1 RRP8 DDX49 NOP10 RRP1 NOL10 EIF4A3 SUMO1 RSL24D1 DIS3 RIOK1 DDX27 PDCD11 NUCLEOLIN NOC4L EXOSC2 GNL2 BUD23 UTP20 REXO4 ABCE1 NVL NOP56 SRSF9 DHX15 SHQ1 KRR1 UTP14A NAT10 RPF1 EIF6 TBL3 UBE2I MRTO4 DDX18 NUBP1 TPR MPHOSPH10 GTPBP4 TMED5 WDR12 TMA16 GRWD1 RBM34 DNTTIP2 PNO1 ABCF2 BMS1 XRN1 NUBP2 UTP25 RRS1 CDC14A WDR74 UTP18 NOB1 SOWAHC UBA2 CIAO3 DCAF13 DDX10 NOL9 KRI1 RBFOX3 DDX24 RPP30 DROSHA ZNF622 GPATCH4 NOP14 DNAJC21 NOP2 XRN2 FCF1 PPM1G PAK1IP1 NEDD4L RIOK2 RRP15 UTP15 RRP36 POP1 MDN1 DIMT1 NOC3L WDR75 DHX37 DDX19B RSL1D1 LTV1 RANGAP1 ZCCHC7 CEBPZ DDX31 BYSL SPOUT1 SETX RBM28 POP4 ZNF593 DDX55 NHP2 NIP7 NAF1 CSNK1D DDX17 RBM19 NGDN IMP4 IMP3 RCC1 UTP11 SURF6 EXOSC10 DDX3X NLE1 NAP1L4 GPATCH2 NMD3 PWP2 SIRT5 PIH1D1 REXO2 RCL1 REXO5 FBL TUT4 EFL1 NSA2 GAR1 EBNA1BP2 PWP1 AFG2A PUM3 XPO5 C1D SBDS EXOSC4 UTP4 PES1 RRP7A SENP2 TSR2 PINX1
